Source: Rummagene, which extracts columns of genes from supplementary tables. Genes are given as human symbols even where the study used another organism, and not in the table's order.

Genes (1751): AADACL3 ABAT ABCA10 ABCA4 ABCA5 ABCA6 ABCD1 ABCD2 ABCG2 ABI2 ABL2 ABR ABTB2 ACACB ACBD5 ACKR4 ACLY ACOT7 ACP5 ACSL6 ACSS3 ACTA2 ADA ADAM12 ADAM18 ADAM19 ADAM22 ADAMDEC1 ADAMTS1 ADAMTS12 ADAMTS14 ADAMTS15 ADAMTS16 ADAMTS17 ADAMTS19 ADAMTS20 ADAMTS3 ADAMTS4 ADAMTS5 ADAMTS6 ADAMTS9 ADAMTSL1 ADAMTSL2 ADCY2 ADCY7 ADCY8 ADCYAP1R1 ADGRD1 ADGRG6 ADGRL1 ADGRL3 ADIPOR2 ADRA1A ADSS2 AFAP1 AFAP1L1 AFAP1L2 AFF2 AFMID AGMO AGRN AHCYL2 AHR AHRR AIF1L AIFM2 AK1 AK5 AK8 AK9 AKAP7 ALDH16A1 ALDH1A1 ALK ALOX15 AMIGO2 ANGPT4 ANGPTL1 ANGPTL5 ANK3 ANKRD28 ANKRD29 ANKRD33 ANKRD35 ANKRD6 ANO4 ANO5 ANOS1 ANTXR1 ANXA2 ANXA3 AOX1 AP5S1 APBA1 APBB2 APCDD1L APOD APOE APOOL AQR AR ARHGAP10 ARHGAP11A ARHGAP15 ARHGAP19 ARHGAP24 ARHGAP28 ARHGAP33 ARHGEF26 ARHGEF28 ARHGEF3 ARHGEF9 ARL14EPL ARL4D ARMH1 ARMH4 ARRDC3 ARRDC5 ARSH ARSJ AS3MT ASAH2 ASIC2 ASIC4 ASPA ASPHD2 ASPN ASTN1 ASXL3 ATAD5 ATAT1 ATG10 ATL1 ATOH8 ATP10A ATP13A2 ATP13A3 ATP1A1 ATP1B1 ATP6V1F ATP8B1 AXL B3GALT1 B3GALT6 B4GALT6 BACH1 BACH2 BANK1 BARD1 BARX2 BBS7 BCAR1 BCHE BCL11B BCL9 BDKRB1 BEND2 BEND6 BEND7 BHLHE40 BICD1 BIN1 BLM BLNK BMAL1 BMF BMP1 BMP2 BMP4 BMP5 BMP6 BMP7 BMPER BMPR1B BNIP3 BNIPL BRCA1 BRIP1 BST1 BTBD3 BUB1 BUB1B BZW2 C1QTNF2 C1QTNF3 C1QTNF6 C2 C2CD2 C7 CA12 CACNA1C CACNA1E CACNB2 CACNB3 CACNB4 CALHM3 CAMK1D CAMK2G CAMTA1 CAND2 CAP2 CAPN6 CAPN8 CARD10 CARMIL1 CASP8 CATSPERD CATSPERG CAV1 CAV2 CBLN3 CBX6 CBX8 CCBE1 CCDC102B CCDC136 CCDC141 CCDC160 CCDC163 CCDC170 CCDC171 CCDC192 CCDC3 CCDC51 CCDC80 CCDC88A CCDC88C CCDC92 CCDC9B CCIN CCL19 CCL26 CCN2 CCN4 CCNA2 CCNB2 CCNB3 CCND1 CCNJ CCNJL CD101 CD109 CD151 CD1D CD248 CD55 CD9 CDC20B CDC42BPG CDC45 CDC6 CDCA2 CDCA7 CDCP1 CDH12 CDH18 CDH23 CDH4 CDH5 CDK15 CDK6 CDKL1 CDKL3 CDKL4 CDNF CDR2L CENPE CENPH CENPK CENPM CENPO CENPP CEP126 CEP19 CEP295NL CEP70 CERCAM CERS1 CERS4 CFAP46 CFAP91 CFB CFD CFI CFTR CGNL1 CGREF1 CH25H CHAF1A CHD5 CHEK1 CHL1 CHN1 CHN2 CHODL CHPT1 CHRNB1 CHST1 CHST11 CHST2 CHST9 CHTF18 CISD1 CIT CITED4 CKAP2 CLBA1 CLCN3 CLCN4 CLCN5 CLDN11 CLEC11A CLIC1 CLIP2 CLIP3 CLIP4 CLSPN CLSTN3 CMKLR2 CNIH3 CNKSR3 CNTN1 CNTN2 CNTN3 CNTNAP1 CNTROB COBLL1 COL11A1 COL13A1 COL14A1 COL1A2 COL21A1 COL27A1 COL28A1 COL3A1 COL4A6 COL6A5 COL6A6 COL8A1 COL8A2 COL9A3 COLGALT2 COLQ COQ8A COTL1 CPAP CPE CPEB3 CPLANE2 CPNE4 CPVL CPXM2 CRACD CRACR2B CRIP1 CRISPLD1 CRLF1 CROCC2 CSF1 CSGALNACT1 CSMD2 CSPG4 CSRNP3 CST3 CTDSPL CTHRC1 CTNNA3 CUBN CUL4B CUL7 CX3CL1 CXCL14 CYB5A DAB2 DACT2 DACT3 DAPK2 DBF4 DBF4B DBN1 DCAKD DCC DCHS2 DCLK2 DCLRE1B DDX10 DDX11 DDX21 DENND2A DENND2B DGKB DGKG DGKI DHCR24 DHCR7 DHRS12 DHRS3 DIAPH1 DKK2 DKK3 DKKL1 DLEC1 DLG1 DLG3 DLG4 DLGAP1 DLK1 DMD DMRT2 DMXL2 DNA2 DNAI1 DNAJB5 DNAJC12 DNASE1L3 DNM1 DNM3 DOCK10 DOCK3 DOCK5 DOCK8 DOK6 DPF3 DPP10 DPP4 DRP2 DSC2 DSG2 DSP DST DTL DTNB DTX4 DUSP10 DUSP19 DUSP5 DYNLT2B DYNLT5 DYSF DZIP1 DZIP1L E2F7 EBF4 EBP ECM1 ECSCR ECT2 EDA EDIL3 EDNRA EDNRB EEF1E1 EFCAB13 EFCAB3 EFCAB5 EFEMP1 EFHD2 EFNA5 EFNB3 EGFLAM EHBP1L1 EHD1 EHD4 EHHADH ELL2 ELMO1 ELN EMCN EME1 EMID1 EMILIN3 EMP1 EMP3 EMX2 ENGASE ENO2 ENO3 ENOX1 ENPEP ENPP5 ENTPD7 EOGT EPB41L3 EPB41L4A EPB41L4B EPDR1 EPHA2 EPHA4 EPHA7 EPHB2 EPHB3 EPSTI1 EPYC ERBB3 ERC2 ERI2 ESPL1 ESPN ESR1 ETS1 ETV1 ETV6 EVI2A EXOSC6 EXTL1 EXTL2 EYA1 EYA2 EYA4 EZH2 F13A1 F3 FABP4 FABP5 FADS1 FADS2 FAIM FAM107B FAM110B FAM117A FAM133A FAM13C FAM151B FAM162A FAM162B FAM180A FAM216B FAM219A FAM53B FANCC FANCD2 FANCL FAR2 FASTKD1 FAT4 FBLN5 FBN1 FBN2 FBXL13 FBXL8 FBXO4 FBXO40 FCHSD2 FDPS FGD2 FGD6 FGF13 FGF2 FGF9 FGFR2 FGL1 FGR FHDC1 FHIP1A FHOD3 FIGN FIGNL1 FILIP1 FJX1 FKBP14 FLNB FLNC FLRT2 FLRT3 FMN1 FMO2 FN1 FN3KRP FNDC1 FOS FOSL1 FOXF1 FOXP2 FRMD4A FRMD4B FRRS1 FRRS1L FSCN1 FST FYB1 FZD1 FZD2 FZD3 FZD4 FZD5 FZD6 GABRA1 GABRB2 GALM GALNT10 GALNT16 GALNT17 GALNT3 GALNT5 GARNL3 GAS2 GAS2L3 GAS6 GAS7 GASK1B GATA6 GBP6 GDF10 GDF6 GEN1 GFPT2 GFRA1 GFRA2 GGT5 GINS1 GINS2 GJA1 GJC1 GLCCI1 GLI1 GLI2 GLIPR2 GLIS1 GLT8D2 GLUD1 GNA14 GNG2 GNG8 GNGT1 GNPNAT1 GPAT3 GPD1L GPM6A GPM6B GPR137C GPR157 GPR160 GPR173 GPR19 GPR63 GPR85 GPRC5A GPRC5C GPSM2 GPT GPT2 GRB10 GREB1 GRHL1 GRIA1 GRID1 GRID2 GRIK5 GRIN2B GRIN3A GRIP1 GRK5 GSC GSN GSS GSTCD GSTP1 GUCY1A1 GUCY1A2 GUCY1B1 GULP1 GVQW3 GXYLT2 GYS1 HACL1 HAPLN2 HAPLN3 HAS1 HAS2 HCAR1 HCAR2 HDAC9 HDX HECW1 HECW2 HELLS HELQ HEPH HEYL HFM1 HGF HHAT HHATL HHIP HHLA2 HIBCH HIC1 HIF1A HIF3A HIVEP3 HK2 HK3 HLCS HMGA1 HMGA2 HMGCS1 HMMR HNMT HOMER1 HOOK1 HOXA10 HOXC12 HOXC4 HOXD3 HPCAL1 HPGD HPRT1 HR HRH1 HS3ST1 HS3ST2 HS3ST4 HS3ST5 HS6ST3 HSBP1L1 HSD17B12 HSD17B3 HSD3B7 HSF2BP HSF5 HSPB8 HTR2A HTRA3 HUNK ID2 IDNK IDO1 IDS IFI6 IFIT1 IGF2BP3 IGFALS IGFBP4 IGFBP6 IGFBP7 IGFLR1 IGSF10 IGSF3 IKZF2 IL11RA IL15 IL15RA IL17RC IL18 IL18R1 IL1RAPL2 IL27RA IL33 IL33R IL34 ILDR2 INHBA INHBB IQSEC1 IQSEC2 IRAG1 IRX1 IRX2 ITGA1 ITGA11 ITGA2 ITGA4 ITGA5 ITGA7 ITGB8 JARID2 JPH1 JPH4 KANK1 KANK4 KASH5 KCNA1 KCNA6 KCNB1 KCNB2 KCNC2 KCND1 KCND3 KCNH1 KCNIP1 KCNJ8 KCNK12 KCNK2 KCNK5 KCNMA1 KCNMB1 KCNMB4 KCNQ3 KCNQ5 KCNS3 KCNT2 KCP KCTD1 KCTD16 KCTD7 KERA KGD4 KHDRBS2 KHDRBS3 KIAA0040 KIAA1671 KIAA1755 KIF15 KIF21A KIF24 KIF4A KIF6 KITLG KL KLF11 KLF15 KLF3 KLF4 KLF5 KLF8 KLHL1 KLHL13 KLHL29 KLHL32 KLHL33 KLHL4 KLRG1 KNL1 KNTC1 KPNA2 KPNA5 KRABD2 KRABD3 L2HGDH LACC1 LAMA4 LBH LCA5 LDLRAD3 LDLRAD4 LDLRAP1 LEKR1 LEPR LETM2 LFNG LGALS12 LGALS3 LGR4 LGR5 LHFPL3 LIFR LIG1 LIMCH1 LIMD1 LIMD2 LIN7A LINGO1 LIPC LIX1L LMNA LMNB1 LMNTD1 LMX1A LMX1B LNP1 LNPEP LONRF2 LOXL1 LOXL2 LOXL4 LPAR3 LPAR4 LPIN1 LPIN3 LRGUK LRRC17 LRRC27 LRRC3 LRRC36 LRRC3B LRRC4C LRRC7 LRRC71 LRRC8B LRRFIP1 LRRIQ3 LRTM3 LSMEM2 LSS LTB LTBP1 LTBP2 LURAP1L LVRN LXN LY6E LYN LYPD6 LYPLAL1 LYRM7 MAB21L3 MAF MAFB MAGEF1 MALRD1 MAMDC2 MAMSTR MAN1A1 MAOB MAP1A MAP2 MAP2K6 MAP3K1 MAP3K12 MAP3K13 MAP3K8 MAP3K9 MAP4K2 MAP7D1 MAST1 MASTL MATCAP2 MATN4 MBD4 MBP MCM4 MCTP1 MCTP2 MCUB MDGA1 MDH1B MED12L MEDAG MEF2C MEGF10 MEGF6 MEI4 MEOX2 MEST MET METRNL METTL13 METTL24 METTL4 METTL5 MFHAS1 MFSD12 MGAT4A MGAT4C MICAL2 MICALL1 MINAR2 MIS18BP1 MISFA MLIP MLLT3 MLXIPL MMD2 MME MMP11 MMP15 MMP16 MMP27 MMP28 MN1 MOB3B MOCOS MOSPD2 MPP1 MPP3 MRAS MREG MRGPRF MRO MSH5 MSI2 MSMO1 MTCL1 MTCL3 MTMR8 MTX3 MVK MXRA7 MYADM MYBL1 MYO10 MYO1D MYO3A MYOF MYOM3 MYORG MYOZ2 MYRF MYZAP N4BP2L1 NALCN NALF1 NALF2 NAMPT NAP1L3 NAV2 NBDY NCALD NCAPD3 NCAPG NCEH1 NCKAP5 NCS1 NDC80 NDNF NDST3 NEB NECAB3 NEDD4L NEGR1 NEK1 NEO1 NES NETO1 NFATC4 NFIB NGEF NGF NGFR NHERF2 NHS NHSL1 NIBAN2 NID2 NIPAL1 NIPAL4 NIPSNAP1 NIT1 NKAIN2 NKD1 NME5 NME6 NNAT NOTCH3 NOX5 NPAS2 NPAS3 NPL NPTXR NR2F1 NR2F2 NR4A2 NR4A3 NREP NRGN NRIP3 NRK NRP1 NRROS NRXN1 NSD2 NSUN3 NT5C NT5DC2 NT5E NTM NTN1 NTN4 NTNG1 NTRK2 NTRK3 NUDT2 NUDT6 NUP37 NXN NXPH1 OCA2 OCRL ODF2L OGG1 OLFM1 OLFM2 OLFML2A ORAI1 ORC1 ORC6 OSBPL10 OSBPL3 OSR1 OSR2 OTULINL OXSM P2RY12 P2RY14 P3H2 PAG1 PAK1 PAK5 PALM2AKAP2 PALMD PAPPA PAPPA2 PAQR5 PAQR6 PARPBP PAWR PC PCDH10 PCDH18 PCDH19 PCLAF PCNX2 PCOLCE2 PCSK1N PCSK6 PCYT1B PDE10A PDE1A PDE1C PDE3B PDE4B PDE4D PDE6A PDE7B PDE9A PDGFC PDK3 PDK4 PDLIM1 PDLIM3 PDPN PDZRN3 PDZRN4 PEAR1 PEBP4 PEG10 PEG3 PERP PEX7 PFKM PGLYRP1 PGM5 PHACTR1 PHACTR3 PHF21B PHF7 PHLPP1 PHYHIPL PHYKPL PI16 PIEZO2 PIH1D1 PIK3R2 PIK3R3 PIP5K1B PIR PITPNM3 PKHD1 PKIA PKIG PKM PLA2G4A PLA2G6 PLA2G7 PLAG1 PLAT PLAUR PLBD1 PLCB3 PLCB4 PLCD4 PLCE1 PLCL1 PLCXD3 PLD5 PLEKHA2 PLEKHF1 PLEKHG1 PLEKHG2 PLEKHH2 PLEKHH3 PLK2 PLPPR4 PLPPR5 PLS1 PLXDC1 PLXDC2 PLXNC1 PLXND1 PMEPA1 PMM1 PMVK PNMA2 POLD2 POLE POLE2 POLR1G POSTN POU2F3 POU6F2 PPARGC1A PPEF1 PPFIBP2 PPL PPM1H PPP1R16A PPP1R26 PPP2R2B PPP4R4 PPTC7 PRDM1 PRDM16 PRDM6 PREX1 PRG4 PRICKLE1 PRIMA1 PRKAA2 PRKAR2B PRKCD PROCR PROKR2 PROSER3 PRR5 PRR5L PRR7 PRRG3 PRRT3 PRSS23 PRTFDC1 PRUNE2 PSMC3IP PSRC1 PSTPIP2 PTCH1 PTCH2 PTER PTGFR PTGIR PTGIS PTGS1 PTHLH PTK2B PTK7 PTN PTPN3 PTPN4 PTPRE PTPRF PTPRJ PTPRK PTPRR PTPRT PTX3 PWWP3B PXN QPRT RAB3IP RAB40B RAB6B RAC3 RACGAP1 RAD51 RAD54L RAD9B RAI14 RALGPS2 RALYL RAP1GAP2 RAPGEFL1 RASGEF1B RASGRP2 RASGRP3 RASL12 RASSF1 RASSF4 RASSF5 RASSF9 RAVER2 RBFOX1 RBL1 RBM11 RBM46 RBM47 RBMS3 RBPMS RCAN2 RCAN3 RCSD1 RDH11 RDH5 RDM1 RECQL5 RET RFC3 RFTN2 RFX5 RGS22 RGS6 RGS7 RHBDF2 RHBDL1 RHBDL2 RHOJ RIMKLA RIMS2 RIPOR2 RIPOR3 RNF112 RNF125 RNF150 RNF175 RNF182 RNF19B RNF224 ROBO1 ROBO2 ROM1 ROR1 RPIA RPRM RPS6KA1 RPS6KA2 RRAS2 RRP9 RRS1 RSL1D1 RSL24D1 RTN4R RUBCNL RUNX1 RYR2 S100A4 S1PR2 S1PR5 SAMD12 SAMD4A SAMD5 SAMHD1 SATL1 SAXO2 SCAND3 SCD5 SCG3 SCG5 SCML4 SCN7A SCN9A SCUBE2 SDC3 SDC4 SDCCAG8 SDK2 SDR42E1 SEC24D SEL1L3 SELENBP1 SEMA3A SEMA3B SEMA3C SEMA3D SEMA3F SEMA4D SEMA5A SEMA5B SEMA6D SEPTIN4 SERINC2 SERP2 SERPINE1 SERPINE2 SERPINF1 SERPINF2 SERTAD4 SESN2 SETMAR SFRP4 SFXN2 SFXN5 SGCA SGCD SGCZ SGK1 SGSM1 SH2D4A SH3BP1 SH3BP4 SH3KBP1 SH3PXD2A SH3RF2 SHB SHCBP1L SHISA3 SHISA6 SHLD1 SHOC1 SHOX2 SHROOM4 SIM1 SIPA1L1 SIPA1L2 SIRPA SIX2 SKA2 SKAP2 SKIDA1 SKIL SLC10A6 SLC12A7 SLC12A8 SLC14A1 SLC14A2 SLC16A10 SLC16A12 SLC16A13 SLC16A2 SLC16A5 SLC16A9 SLC1A4 SLC22A15 SLC22A23 SLC22A3 SLC22A4 SLC24A1 SLC25A13 SLC26A8 SLC27A1 SLC27A3 SLC27A4 SLC27A6 SLC28A1 SLC2A1 SLC2A10 SLC2A12 SLC2A4RG SLC2A6 SLC35E4 SLC35F1 SLC35G2 SLC38A4 SLC39A14 SLC40A1 SLC43A2 SLC68A1 SLC6A4 SLC6A6 SLC7A1 SLC7A10 SLC7A5 SLC7A6 SLC8A1 SLCO1C1 SLCO2A1 SLCO3A1 SLIT1 SLIT2 SLIT3 SLITRK6 SMARCD2 SMC2 SMIM1 SMIM17 SMIM3 SMOC1 SMPD3 SMTN SMTNL2 SMURF2 SNAP25 SNCAIP SNED1 SNX24 SOCS1 SOCS5 SOD2 SORCS2 SORCS3 SOX12 SOX9 SPACA9 SPAG17 SPARCL1 SPATA1 SPATA13 SPATA18 SPATA6 SPATA6L SPIDR SPNS3 SPOCK1 SPON1 SPRY3 SPRY4 SRGAP3 SSC5D SSH2 ST3GAL1 ST3GAL4 ST3GAL5 ST6GAL1 ST8SIA2 STAB1 STAMBPL1 STARD13 STC1 STEAP2 STIL STING1 STK17A STMN1 STN1 STON1 STON2 STOX2 STRIP2 STX12 STX16 STXBP1 STXBP5L STXBP6 STYK1 SULF2 SUSD4 SV2C SVIP SYBU SYCP3 SYN2 SYNGAP1 SYT1 SYT15 SYT9 SYTL3 TAC1 TACSTD2 TAF4B TANC2 TARS3 TBC1D8B TBX15 TBXA2R TC2N TCAF2 TCAIM TCEA3 TCF19 TCF21 TCF7L1 TCP11L2 TCTN1 TEAD4 TENM2 TENM4 TES TET1 TEX15 TEX2 TFPI2 TGFB2 TGFBI THBD THBS4 THEMIS2 THSD7A THY1 TIAM1 TIAM2 TICRR TIGAR TIMELESS TIPE3 TJP2 TK1 TKFC TLE1 TLL1 TM4SF1 TMC6 TMCC3 TMEFF2 TMEM106C TMEM108 TMEM119 TMEM132C TMEM132E TMEM140 TMEM150C TMEM158 TMEM176B TMEM182 TMEM196 TMEM200A TMEM234 TMEM244 TMEM25 TMEM255A TMEM26 TMEM35B TMEM38A TMEM51 TMEM63C TMEM86A TMEM92 TMLHE TMTC2 TNFAIP8 TNFRSF11A TNFRSF19 TNFRSF1B TNFRSF21 TNFRSF25 TNFSF15 TNIK TNK2 TNS3 TNXB TOP2A TOX TP53I11 TP53I3 TP53INP1 TPD52 TPM2 TPMT TPPP2 TPRKB TPX2 TRAF5 TRERF1 TRIB1 TRIB3 TRIL TRIM47 TRIM68 TRIM9 TRIQK TRMT9B TRPC4 TRPC6 TRPM3 TRPM4 TRPS1 TRPT1 TRUB1 TSPAN11 TSPAN12 TSPAN2 TSPAN5 TSPYL4 TSSK4 TTC12 TTC13 TTC29 TTC39C TTC6 TTC9 TTPA TUBB2A TUBG2 TULP3 TXNDC8 TXNIP TYMS TYW3 UACA UAP1 UBASH3B UCHL1 UCK2 UGCG UGDH UHRF1 UNC5B UNC5C UROC1 VAMP1 VASH1 VASN VAV3 VCAN VDR VGLL3 VSIG10 VSIR VWCE WASF1 WASHC3 WDFY4 WDR12 WDR17 WDR27 WDR86 WDR87 WFDC1 WLS WNK2 WNT10B WNT2 WNT2B WNT4 WNT9A WSCD2 WT1 XPO1 XYLB XYLT1 ZAR1L ZBED2 ZBED5 ZBTB37 ZBTB7C ZC4H2 ZDBF2 ZDHHC15 ZEB2 ZFAND2A ZFYVE19 ZGRF1 ZKSCAN2 ZMIZ1 ZMYM4 ZMYND8 ZNF165 ZNF182 ZNF185 ZNF213 ZNF219 ZNF260 ZNF277 ZNF367 ZNF382 ZNF385A ZNF385B ZNF385D ZNF423 ZNF436 ZNF461 ZNF462 ZNF469 ZNF484 ZNF529 ZNF576 ZNF582 ZNF597 ZNF608 ZNF618 ZNF624 ZNF697 ZNF770 ZNF790 ZNF804A ZNF827 ZNF875 ZPBP ZRANB3 ZSCAN12 ZSCAN16 ZSCAN23 ZSWIM9 ZWILCH ZWINT
Column: 42003_2026_9581_MOESM3_ESM.xlsx-D4-Unnamed_6

Genes (1136): ABCA1 ABCA10 ABCA5 ABCA6 ABI1 ABI3BP ABLIM1 ACAP2 ACAT1 ACER3 ACIN1 ACKR3 ACSL1 ACSS2 ACTN1 ACTR2 ADAM12 ADAM18 ADAM19 ADAM33 ADAM9 ADAMTS12 ADAMTS15 ADAMTS19 ADAMTS4 ADAMTS9 ADAMTSL3 ADAMTSL4 ADGRB3 ADGRD1 ADGRL2 ADIPOQ ADIPOR2 ADK AEBP1 AFF1 AGAP1 AHCTF1 AHNAK AHNAK2 AKAP12 AKAP8L ALCAM ALDH1A3 ALDH2 ALPK3 AMD1 AMN1 AMOTL1 AMOTL2 ANGPTL2 ANGPTL5 ANK2 ANKRD12 ANKRD28 ANKS1A ANO10 ANO6 ANTXR1 ANTXR2 ANXA2 ANXA7 AOX1 AP3S1 APBB2 APOD APPBP2 ARF6 ARGLU1 ARHGAP10 ARHGAP20 ARHGAP28 ARHGAP42 ARHGEF10 ARHGEF12 ARHGEF3 ARHGEF6 ARID4B ARID5B ARL4D ARL6IP5 ARPC1B ARPC5 ARRB1 ASB11 ASB3 ASPH ASXL2 ATG7 ATL2 ATM ATP10A ATP10D ATP1A1 ATP2B4 ATP6V0B ATP6V0D1 ATP6V1E1 ATP8B1 ATP8B4 ATRNL1 ATRX ATXN1 ATXN2 ATXN7L1 AUH AUTS2 AVEN AXL B4GALT5 BABAM2 BAIAP2 BAZ1A BAZ2B BCL2 BCORL1 BICC1 BNIP3 BOC BPTF BRD10 BTBD10 BTBD8 BTBD9 BTG1 BZW2 C1QTNF1 C1S C7 CAB39L CABCOCO1 CACNA2D1 CACNB2 CALCOCO1 CALCOCO2 CALCRL CALD1 CALM1 CALR CALU CAMK1D CAMKMT CARMIL1 CAST CAV1 CAV2 CAVIN1 CBFA2T3 CCBE1 CCDC171 CCDC80 CCN1 CCND1 CCND3 CCNH CCNL1 CCSER1 CD109 CD151 CD164 CD248 CD276 CD34 CD44 CD59 CD63 CD9 CD99 CDC42BPA CDH11 CDH13 CDK14 CDK19 CDK6 CDKAL1 CDON CDYL2 CELF2 CELF4 CEP112 CEP126 CEP128 CEP290 CEP95 CERS5 CFLAR CGREF1 CHD2 CHD9 CHMP4B CHRDL1 CHSY1 CHSY3 CILP CIRBP CKAP4 CLEC3B CLIC1 CLIC4 CLIP1 CLK4 CLMP CLSTN1 CLYBL CMC2 CMIP CMTM6 CNBP CNIH4 CNN3 CNNM2 COBLL1 COL12A1 COL14A1 COL15A1 COL16A1 COL18A1 COL1A1 COL1A2 COL3A1 COL5A1 COL5A2 COL6A1 COL6A2 COL6A3 COLEC12 COQ8A CORO2B CPE CPED1 CPM CPNE8 CREB3L1 CREB5 CREBBP CREG1 CRIP1 CRIP2 CRISPLD2 CROT CRPPA CSF1 CSNK1A1 CSPG4 CSPP1 CSRP1 CST3 CTDSPL2 CTNND1 CTSK CUEDC1 CUX1 CXCL12 CXCL14 CXXC5 D2HGDH DAAM1 DAAM2 DAB2 DAG1 DCC DCN DDIT4 DDR2 DDX10 DDX17 DDX21 DDX31 DDX5 DENND1A DENND2A DENND2B DENND5A DERL1 DGKB DGKG DGKH DHRS12 DIAPH1 DIP2C DIS3L2 DISC1 DKK2 DLG2 DLG4 DLK1 DMD DNAJA1 DNAJB9 DNAJC3 DNMBP DOCK1 DOCK4 DOCK9 DOT1L DPYSL3 DRAM2 DSE DTX1 DTX3 DUSP1 DUSP10 DUSP16 DUSP6 DZIP3 EBF1 ECM2 EFCAB11 EFCAB7 EHBP1 EHD2 EIF1B EIF2AK4 EIF3A EIF4E EIF5B ELK3 ELN ELOVL6 EML1 EMP1 EMP2 EMP3 ENDOD1 ENOX1 ENTPD2 EPB41 EPB41L2 EPB41L3 EPB41L4A EPC1 EPHA4 EPRS1 EPS15 ERI3 ERMARD ESRRG ETAA1 ETFB ETS1 ETV6 EVA1B EXOC3 EXT1 F13A1 FABP4 FABP5 FAM120C FAM13A FAM13B FAM13C FAM149B1 FAM180A FAM185A FAP FAR1 FARP2 FASN FBLN2 FBLN5 FBN1 FBXL5 FBXL7 FBXO25 FDX1 FERMT1 FERMT2 FGF18 FGF2 FGF7 FGFR1 FGL1 FGL2 FHIT FILIP1 FILIP1L FJX1 FKBP1A FKBP5 FKBP9 FLNB FLRT2 FMO4 FMR1 FN1 FNDC1 FNDC3B FOS FOSB FOXO3 FOXP1 FRMD3 FRMD4A FSD1L FSTL1 FTH1 FYN FZD4 GAB1 GAB2 GALNT10 GALNT15 GALNT2 GAREM1 GATAD2A GATM GBE1 GFPT2 GFRA1 GGT5 GHR GJC1 GK5 GLT8D2 GLUD1 GNAQ GPAM GPC6 GPCPD1 GPM6A GPM6B GPNMB GPR137B GPRC5A GPX3 GRAMD1A GRAMD2B GRB10 GRB2 GRK5 GRN GSN GTF3C3 GUF1 GXYLT2 GYG2 HAS2 HAUS5 HIBADH HIBCH HIP1 HIPK3 HMCN1 HMCN2 HNRNPA2B1 HOMER1 HOXA6 HPCAL1 HPRT1 HS3ST4 HSD11B1 HSDL2 HSP90AA1 HSPA5 HSPH1 HTRA1 HYCC1 ICE2 IFNGR2 IFRD1 IFRD2 IFT25 IFT81 IGF1 IGF2BP2 IGFBP5 IGFBP6 IL13RA1 IL17RC IL17RD IL6R INSR IQGAP1 IQGAP2 IQSEC1 IRF2 IRS1 IRS2 ISLR ITGA5 ITGA9 ITGB3 ITM2B ITPR1 ITSN1 IVNS1ABP JAG1 JARID2 JDP2 JMY JUN JUNB KANK2 KANSL1L KAT6A KAT6B KATNBL1 KCNK13 KCNK5 KCNQ5 KCTD12 KCTD9 KDELR1 KDELR2 KERA KIAA0232 KIAA1217 KIF1B KIF5B KIFAP3 KLC1 KLF10 KLF3 KLF4 KLF5 KLF6 KLHL13 KLHL32 KPNB1 KRAS LAMA4 LAMB1 LAMC1 LAMP1 LAMP2 LAPTM4B LARGE1 LARP4 LDHA LDLR LDLRAD3 LDLRAD4 LGALS3 LIFR LIMD1 LIMS2 LIPG LITAF LMCD1 LMNA LMO4 LOX LPAR1 LPIN1 LPL LPP LRIF1 LRMDA LRP1 LRP6 LRPPRC LRRC8B LRRFIP1 LUC7L3 LUM MACF1 MACO1 MAF MAN1A1 MAN1C1 MAN2B1 MANF MAOA MAOB MAP4K5 MAP7 MAP7D3 MAPK1IP1L MAPK6 MARK1 MATN2 MBNL1 MBNL2 MCCC1 MCFD2 MCUB MDN1 ME1 ME2 MED14 MEDAG MEF2A MEIS1 MEIS2 MEMO1 METRNL METTL15 METTL23 MFAP5 MFGE8 MGAT1 MGP MIA2 MID1 MIMS2 MLIP MMP16 MMP2 MOB3B MOSPD2 MRC2 MSN MT-ATP6 MT-ATP8 MT-ND1 MT-ND2 MT-ND3 MT-ND4 MT-ND5 MTDH MTMR2 MTPN MTR MTUS1 MTX2 MXRA7 MYADM MYC MYCBP2 MYLK MYO10 MYO1E MYOF N4BP2L1 NAMPT NAV1 NAV2 NAV3 NBEA NBEAL1 NCKAP1 NCOA2 NCOA7 NDFIP1 NDRG1 NECTIN3 NEDD9 NFATC1 NFE2L2 NFIA NFIL3 NME7 NOVA1 NOX4 NPC2 NPDC1 NR4A1 NR4A3 NRK NRP1 NRXN1 NSD3 NSF NSUN6 NT5C2 NT5DC2 NTN1 NTN4 NUBPL NUDT6 NUPR1 OAF OLA1 OLFML2B OSBPL10 OSBPL9 OSMR OXCT1 PAK3 PAK5 PALM PALS1 PAMR1 PAPOLA PAPPA PARD3 PARD3B PARN PBLD PBX1 PCBP1 PCCA PCDH7 PCDH9 PCF11 PCM1 PCMT1 PCMTD1 PCMTD2 PCNX1 PCNX4 PCOLCE PCOLCE2 PCSK6 PDE1A PDE1C PDE3A PDE3B PDE5A PDE7A PDE7B PDE8A PDGFRA PDGFRB PDGFRL PDIA3 PDK4 PDLIM5 PDLIM7 PDSS2 PDZRN3 PEG3 PER1 PFKP PGAM1 PHIP PHLDB1 PHTF2 PIAS2 PICALM PID1 PIK3R1 PITPNC1 PKM PLA2G4A PLA2R1 PLAC9 PLAU PLAUR PLCB1 PLCE1 PLCL1 PLCXD3 PLD1 PLEC PLEKHG1 PLEKHH2 PLOD2 PLPP2 PLPP3 PLSCR4 PLXDC2 PLXNB2 PMP22 PNISR PNN PODN POLR3GL POSTN POU6F2 PPFIBP1 PPIC PPL PPM1K PPP2R3A PPP2R5E PPP3R1 PPTC7 PRDM8 PRELP PRG4 PRKAG2 PRKAR2B PRKG1 PRPF40A PRPSAP2 PRR16 PRSS23 PRTFDC1 PSAP PSD3 PSMD1 PSMD11 PSMD14 PSTPIP2 PTGER3 PTGER4 PTGES3 PTGFR PTGIS PTGS2 PTMA PTP4A2 PTPN2 PTPRE PTPRG PTPRK PTPRS PTTG1IP PTX3 PXK RAB6A RAB8B RABAC1 RAD50 RAI14 RALA RALB RALGAPA1 RALGAPB RAMP2 RAP1GDS1 RARB RASA3 RASGEF1B RASSF8 RBFOX2 RBM39 RBM5 RBMS3 RBPJ RBPMS RCN1 RDX REEP5 RERE RFTN1 RFX2 RFX3 RGCC RHOA RHOBTB3 RHOJ RIMKLB RIN2 RIPOR3 RNF144A RNF150 RNF169 RNF217 RNF24 RNGTT ROBO1 ROBO2 RORA RPIA RPL7A RPLP2 RPN1 RPS6KA5 RPS6KC1 RSL24D1 RTL1 RTN4 RUNX1T1 RXRA S100A11 S100A4 SAFB2 SAMD8 SASH1 SAT1 SCARA5 SCARB1 SCARB2 SCLT1 SCMH1 SCPEP1 SCUBE2 SDC2 SDC4 SDCCAG8 SDF2 SDK1 SEC11A SELENOS SELENOT SEMA3B SEMA3C SEMA5A SEMA6A SENP2 SERPINB1 SERPINE2 SERPINF1 SERPINH1 SESN1 SF3B1 SFMBT1 SGIP1 SGMS2 SH3GL1 SH3PXD2A SH3PXD2B SHCBP1L SIK2 SIK3 SKAP2 SLC16A1 SLC1A3 SLC20A2 SLC25A24 SLC25A26 SLC25A36 SLC25A46 SLC38A2 SLC39A14 SLC39A6 SLC3A2 SLC43A2 SLC4A7 SLC6A6 SLC7A1 SLC7A2 SLC8A1 SLC8B1 SLC9A9 SLIT2 SLIT3 SMAD3 SMAD5 SMARCA1 SMARCA2 SMCHD1 SMG6 SMIM3 SMOC1 SMTN SND1 SNX25 SNX5 SOCS5 SOD2 SORBS1 SORT1 SPARC SPARCL1 SPATS2L SPEN SPG11 SPON2 SPOPL SPRED2 SPRY1 SPSB1 SPSB3 SPTBN1 SQOR SRGAP1 SRPX SRRM1 SRSF2 SRSF5 SSBP2 ST3GAL1 ST6GAL1 ST7 STAT3 STOM STX12 STX16 STXBP6 SULF1 SURF4 SUSD6 SVEP1 SYBU SYNE2 SYNE3 SYNPO2 SYPL1 SYT9 TAC1 TACC1 TACC2 TAGLN TAGLN2 TBC1D12 TBC1D16 TBC1D5 TBC1D9 TCF12 TCF4 TCF7L2 TEAD1 TENM4 TENT5A TET1 TET2 TFDP2 TFPI2 TGFBI TGFBR1 TGFBR3 TGOLN2 THBS3 THRSP THY1 TIA1 TIAM2 TIMP2 TIPARP TM4SF1 TM9SF3 TMBIM1 TMCO1 TMED2 TMED3 TMED7 TMEM100 TMEM131L TMEM132E TMEM135 TMEM164 TMEM167A TMEM170B TMEM245 TMEM43 TMOD1 TMOD3 TNFSF15 TNIK TNKS TNNT3 TNRC6B TNRC6C TNS1 TNXB TOB2 TOR1AIP1 TP53INP1 TPM4 TPPP3 TPRG1 TPST1 TRA2A TRABD2B TRAF3 TRANK1 TRIM2 TRIM47 TRMT1L TRPC1 TRPS1 TSC22D1 TSHZ2 TSKU TSPAN18 TSPAN5 TSPO TTC21B TTC23 TTC3 TTC7A TUSC3 TUT4 TWIST2 TXN TXNIP U2SURP UBA5 UBAP1 UBC UBE2B UBE2G1 UBE2H UBL3 UCK2 UFL1 UGCG UGDH UGGT2 UGP2 UHRF2 ULK2 USP24 USP40 USP49 USP53 USP54 UST UTRN VASH2 VASN VAV2 VAV3 VCAN VCL VIM VPS13A VPS54 VWA8 WASF2 WASF3 WDPCP WDR17 WDR19 WDR37 WDR91 WSB1 WT1 WWTR1 XG XPC XPO1 XPO5 XPOT XYLT1 YWHAB YWHAG YWHAH ZBED2 ZBTB16 ZBTB20 ZBTB7A ZBTB8A ZC3H6 ZCCHC7 ZCCHC8 ZCWPW2 ZDHHC1 ZDHHC14 ZEB1 ZEB2 ZFAND3 ZFAND5 ZFAND6 ZFP36L2 ZFPM2 ZFR ZHX3 ZMIZ1 ZNF385D ZNF407 ZNF423 ZNF438 ZNF462 ZNF592 ZNF609 ZNF644 ZNF704 ZNF711 ZNHIT6 ZRANB3 ZYX ZZZ3
Column: 42003_2026_9581_MOESM3_ESM.xlsx-D7-Unnamed_5

Paper: PMC12923642 (part 1 of 2)
